Source: Rummagene, which extracts columns of genes from supplementary tables. Genes are given as human symbols even where the study used another organism, and not in the table's order.

Genes (10): ESRRG, SATB1, MYC, FOXO4, ELF4, TP53, NR3C1, CEBPA, ESR1, SMAD4
Column: 10585_2022_Article_10170.nxml--Upstream_regulator
Caption: Approximately 57,000 genes were analyzed (full gene list can be found at GEO Accession: GSE**1**)  Top ten predicted upstream regulators of neutrophil gene regulation in response to prostate cancer CM treatmentNR3C1ESR1MYCSATB1FOXO4TP53SMAD4ESRRGELF4CEBPA

Paper: PMC9338904
